Paper: PMC12487866
Source: Rummagene, which extracts columns of genes from supplementary tables. Genes are given as human symbols even where the study used another organism, and not in the table's order.

Column: jciinsight-10-185582-s269.xlsx-Table_S2-Table_S2_Prioritized_SNPs_identified_in_three_Mh-infected_samples_and_no_Healthy_samples
Genes (94): CPVL, SLFN11, NGRN, POTEF, GGN, SLFN13, PLBD2, HTT, KRT35, UTRN, TNFRSF19, AS3MT, MPO, VWA8, HFE, AQP12B, MPHOSPH10, ARHGEF5, ERAP1, HELZ2, OR5K3, HERC2, OR5K2, MCEE, SKIC3, OR8D2, ZNF132, TTLL8, ASCL5, BAG3, CENPE, TXNDC8, ZNF717, TSPOAP1, PKD1L1, TET2, GOLGA6L2, ZNRF4, DSC2, TNS1, XIRP1, LTN1, MYH14, TPRX1, SPOCD1, GRK5, DDX59, EID2, CETN1, OR10Q1, STARD13, GFM1, SLAMF8, OR8B4, CCDC27, CDH19, GZMH, RD3L, GLT6D1, TMED8, AGXT, SELP, IQCF1, SDC2, PPL, ITGAX, MROH9, SPTBN2, CYP2C18, MUC5B, C1orf141, SPATA31E1, STRC, PRMT2IP, APOB, ADAMTS20, ANAPC1, SDR42E1, EPSTI1, ZNF584, FMO2, ANKRD36C, ALMS1, NBEAL2, GOLGA6A, PTPRG, MAP1A, SIGLEC6, IGFN1, TP53BP1, CLSTN1, ZNF302, MUC12, SELE

Column: jciinsight-10-185582-s269.xlsx-Table_S3-Table_S3_Prioritized_SNPs_identified_in_all_four_MH-infected_samples_and_only_one_Healthy_sample
Genes (12): MROH7, MUC12, ZNF717, EXO5, PRSS3, TTC28, FGB, SLC35G4, SVEP1, TPTE2, SPANXD, FCGBP

Column: jciinsight-10-185582-s269.xlsx-Table_S4-Table_S4_Prioritized_SNPs_identified_in_all_four_MH-infected_samples_and_no_Healthy_samples
Genes (9): GGH, TFAM, NPIPB4, GPR35, HS1BP3, GATA2, ADAMTS2, SLCO2B1, PARP15

Column: jciinsight-10-185582-s269.xlsx-Table_S7-Unnamed_1
Genes (72): SOCS3, FAP, BTBD19, LIMK2, CXCL5, TNC, EHD1, EGR3, TNFSF15, CXCL3, NFKBIZ, TCFL5, CXCL2, IL23A, JAG1, LIF, TSLP, GOT1, CENPO, CCL20, SNF8, EREG, HCAR3, HHLA2, CSRNP1, DUSP5, LAMB3, IRAK2, NFKB2, GRAMD1A, HES1, PPIF, RGS16, ATP2B1, ARL5B, IL1A, MCF2L2, CXCL6, SCN1B, VPS9D1, TECPR2, HBEGF, SP140, KDM6B, ADNP2, CSF3, INSIG1, SERPINB9, IL6, IL21, GPR132, STAT5A, DENND4A, NCR3LG1, RANBP2, GNG2, MMP14, PIM2, KLF5, NFKB1, NR4A3, SLC24A1, IL15RA, HCAR2, GBP4, SYNJ2, HIVEP2, IL1B, PTGS2, CYP3A5, IVNS1ABP, CXCL1

Column: jciinsight-10-185582-s269.xlsx-Table_S10-Unnamed_1
Genes (5): NR4A3, VPS9D1, IL21, IL23A, IL17A

Column: jciinsight-10-185582-s269.xlsx-Table_S13-Table_S13_The_common_23_upregulated_genes_upon_M_heamophilum_stimulation_in_HC_and_MH-infected_individulas; jciinsight-10-185582-s269.xlsx-Table_S13-Unnamed_1
Genes (23): DPEP2, FABP4, YPEL2, VSIG4, AVIL, CPED1, IRAG2, CCR2, S100Z, CCM2, NRG1, CX3CR1, TPPP3, FGL2, VCAN, FCER1A, ASGR2, GPR82, SSBP2, CD101, LGALS2, INPP5D, FN1

Column: jciinsight-10-185582-s269.xlsx-Table_S15-Table_S15_The_333_genes_downregulated_by_M_haemophilum_treatment_in_both_healthy_and_M_haemophilum-infected_individuals
Genes (330): NRIP3, NRP2, KYNU, CYB5A, CLIC4, ACSL5, ATOX1, MARCKS, RPS6KA2, AK4, PLPP3, INHBA, PLEK, CCL3L3, SLC11A2, NFKBIA, IL18BP, HILPDA, LPL, MAPK6, DUSP5, GXYLT2, TUBB6, CCNYL1, TMEM38B, BMAL2, MGLL, CD109, GPR84, A2ML1, HCAR1, LRP12, WNT5A, SCN1B, CAPG, UAP1, EMP1, VAC14, UBTD2, RELB, CSTB, NQO1, EPRS1, ASNS, GK, CXCL2, ANKRD1, RIN2, CSF3, ANKRD66, ICAM1, MREG, SCGB1A1, ANXA5, FERMT2, BAALC, IL36B, FLT1, MMP7, HK2, OTOA, KLHL12, PALM2AKAP2, CAMK1G, SNX10, PTX3, ABCB5, CYP27A1, SLC43A3, MMP14, CCL3, CXCL5, RALA, RAB20, PTGIR, CCL2, LSS, IL12B, PSMD14, NRP1, FAIM, BCAT1, ARL1, CCL8, SRC, PDE4DIP, GLA, IL21, ADCY9, ETS2, ARNT2, TDP2, MFSD2A, ATP13A3, ATP6V1H, CD80, MAFF, WSB2, MMP19, SLPI, MB21D2, SLAMF7, GPR137B, IL10, SGK1, HRH1, SDC4, PSD3, NFKB1, CHM, HSPA13, EDN1, NFE2L1, CDC42EP3, MGST1, ACSL1, GDF15, LEP, PSMD11, SEPHS2, ZC3H12C, PSTPIP2, PAPSS2, RASGEF1B, LHFPL2, CPM, CCL7, PRKAG2, CASP5, TXN, RHCG, PDCD1LG2, DOCK1, UBE2Z, GTPBP2, FICD, SUSD6, PGM3, KMO, METTL1, DYRK3, ZFYVE16, F3, PLA2G4C, CALU, IGSF6, GOLT1B, NID1, PIR, SCIN, NSMAF, FSD1L, TRPA1, NLN, IL1B, RAI14, CD276, P2RX4, FNIP2, SPINK1, IL1RN, LAMP1, CCRL2, RIPK2, TNF, SLC7A11, SLC2A6, SLC9A4, LAMP3, IDO2, IL1R1, CCL22, ELOVL7, BTG3, PIM3, SERPINB2, DRAM1, TNFSF15, DUSP10, CTSL, PXDC1, IRAK2, IL36RN, EAF1, PLGRKT, ABL2, SLC41A2, GMPPB, IL6, HCAR3, COL4A2, GSTO1, NFKB2, MTHFD2, CD274, NINJ1, TRAF1, LAMB3, NCR3LG1, MMP10, PLAUR, MMP1, CXCL8, E2F6, PIK3AP1, RDX, DNAJC5B, STRIP2, CH25H, GARS1, ELOC, CHST7, SLC25A40, AQP9, IRAK3, PRDX1, SNX9, ITGB8, P2RX7, SNAPC1, BCL2A1, SELENOS, PLA2G7, P4HA2, HSPA9, PPIF, ATP6V1C1, FMNL2, RGL1, B4GALT5, SUCNR1, CCR5, CTDSPL, CRLF2, SPIRE1, HSD3B7, CCL18, LILRB4, PACC1, NCS1, NFKBIE, OSGIN2, PLAU, MACC1, SPRED2, PCID2, C3, DYNLT3, IL1A, ST3GAL1, MET, TDRD6, IDO1, CAB39L, COXFA4L3, SGPP2, TNFAIP6, SLC25A13, CDCP1, ANKRD29, ANXA2, AGAP3, RHEB, CLIC2, SLAMF8, CCL23, CTNND2, EHF, PRLR, ORM1, IL36G, RCAN1, NEDD4L, MSANTD3, CXCL3, CXCL1, LYSET, MSC, RAPGEF2, SOCS3, CES1, SH3PXD2B, TRPM2, CD209, BATF3, STEAP3, SH3BP5, GNPDA1, SLC1A3, SLC15A3, ATF3, GTF2IRD1, GSDME, HSD11B1, VEGFA, GJB2, UGCG, ARHGAP22, CCL20, LRRC70, MRAS, JAKMIP2, PLD1, ZNF697, ACOD1, CCL4L2, IRGQ, TFPI2, PI3, SCG3, BCAP31, P4HB, MAS1, GAS2L3, AMPD3, ZMIZ2, TNFSF14, ALDH1L2, EBI3, TFPI, DTNBP1, SLC7A1, PNPLA1, SLC12A8, SEMA3C, SGTB, SOX5, NBN, GSAP, CCL4

Column: jciinsight-10-185582-s269.xlsx-Table_S15-Unnamed_1
Genes (331): NFKB1, AQP9, GJB2, EAF1, PRKAG2, CTSL, CD80, FAIM, CTNND2, VAC14, SLC15A3, PGM3, ICAM1, CYB5A, SNX10, EMP1, ANXA5, SLC7A11, CCL8, IL1B, CSTB, CALU, SOX5, TRPM2, MMP10, TNFSF14, FERMT2, CXCL3, IL12B, MMP1, ATOX1, CD209, IL1RN, CAMK1G, FLT1, SOCS3, HCAR1, PSMD14, SEPHS2, GPR137B, WNT5A, DTNBP1, TFPI, SCIN, PSTPIP2, NINJ1, GK, MMP14, HILPDA, IL21, CCL7, PLD1, MFSD2A, CLIC4, BATF3, NRP2, EBI3, CCL3L3, IRAK3, NFKBIE, STEAP3, NFKB2, STRIP2, C3, IRGQ, LHFPL2, CHST7, RHEB, SLC25A40, CXCL1, ARHGAP22, IL6, LAMP1, MB21D2, SH3BP5, RASGEF1B, GTF2IRD1, BCAP31, ABCB5, IL10, TDP2, SLC41A2, GSDME, DYNLT3, CD276, RHCG, IL36B, ATP6V1H, SLC43A3, PALM2AKAP2, DYRK3, TMEM38B, OTOA, PLA2G4C, RCAN1, HSD11B1, CES1, TNFSF15, HSPA9, EDN1, NSMAF, NCR3LG1, OSGIN2, HCAR3, COXFA4L3, SLC12A8, PDCD1LG2, ST3GAL1, CCL18, AGAP3, PLAUR, PI3, GTPBP2, FMNL2, MGLL, NFE2L1, BCL2A1, PLAU, TDRD6, ANKRD29, CXCL5, SPINK1, ARL1, NBN, PCID2, ZNF697, GOLT1B, TRAF1, CAPG, MAS1, SCGB1A1, PRLR, SLAMF7, EHF, P4HB, CCR5, RPS6KA2, SLAMF8, DUSP5, SPRED2, NID1, ANXA2, CRLF2, MSANTD3, ANKRD66, ETS2, PTX3, PLGRKT, LYSET, ARNT2, KMO, WSB2, ACSL1, CAB39L, CXCL2, PAPSS2, BTG3, PIR, GMPPB, METTL1, INHBA, RIPK2, CCL4L2, MMP7, SNX9, ORM1, NCS1, ALDH1L2, LAMP3, IL36RN, SOD2, NRIP3, RDX, SGTB, JAKMIP2, NEDD4L, DOCK1, SLPI, MAFF, RIN2, DNAJC5B, CTDSPL, DRAM1, VEGFA, ACSL5, ACOD1, SGPP2, GSAP, TFPI2, RAPGEF2, PRDX1, MSC, GAS2L3, FICD, CLIC2, IL1A, ABL2, SLC25A13, HSPA13, P4HA2, PIK3AP1, SEMA3C, IDO2, SUSD6, CCL4, PXDC1, PSMD11, ASNS, LAMB3, PLPP3, HRH1, LRRC70, CCL22, GPR84, ZC3H12C, GSTO1, CSF3, EPRS1, CCL2, MMP19, RGL1, GXYLT2, CASP5, UAP1, PDE4DIP, FNIP2, TNF, NFKBIA, PPIF, RAB20, CPM, TXN, BMAL2, BCAT1, CH25H, COL4A2, PNPLA1, MACC1, IL18BP, LSS, RAI14, PACC1, SCN1B, ANKRD1, MREG, UBTD2, ZFYVE16, CCL23, MRAS, CCL3, TUBB6, CCNYL1, TNFAIP6, DUSP10, MGST1, CD109, LPL, KYNU, PTGIR, ELOVL7, HK2, SLC11A2, PLEK, CDC42EP3, CYP27A1, CHM, SPIRE1, ATP6V1C1, ZMIZ2, NLN, UBE2Z, ELOC, IGSF6, FSD1L, ATP13A3, SUCNR1, SLC1A3, MTHFD2, SNAPC1, GNPDA1, SLC9A4, SCG3, PLA2G7, UGCG, MET, CCRL2, ITGB8, IL1R1, CD274, B4GALT5, MAPK6, SRC, CCL20, GDF15, IDO1, RALA, BAALC, AK4, TRPA1, CDCP1, SLC2A6, SLC7A1, RELB, LILRB4, NQO1, CXCL8, F3, IL36G, ADCY9, SH3PXD2B, LRP12, SELENOS, GLA, A2ML1, PIM3, LEP, SERPINB2, ATF3, P2RX7, SGK1, NRP1, P2RX4, IRAK2, MARCKS, PSD3, HSD3B7, E2F6, AMPD3, KLHL12, SDC4, GARS1

Column: jciinsight-10-185582-s269.xlsx-Table_S17-Table_S17_The_87_genes_upregulated_by_M_haemophilum_treatment_in_healthy_individuals_but_not_in_M_haemophilum-infected_individuals; jciinsight-10-185582-s269.xlsx-Table_S17-Unnamed_1
Genes (86): NKD1, OLR1, C2orf68, ELOVL3, ZNF586, PECAM1, TTYH1, CEP104, VPS13B, ARRDC5, SPATA21, AMY2B, MEMO1, FBXL20, AGO1, CCDC30, SGO1, LRWD1, MYCBP, NDUFV3, CD1E, APOC1, IQCN, NFIA, CABP4, GPR34, AK1, RCBTB2, TGFBI, SKI, GPX3, RASA1, GAB3, SCAP, ZNF552, CCSAP, PRR11, FCHO1, ZNF782, TMX4, NOM1, YEATS2, TMEM52B, PUS10, COA1, FAM13A, GCM1, FAM185A, EPCIP, NUDT16, TLR7, PALLD, RPS6KA5, ARMC8, ZMYM2, LPAR6, ACP3, SSH2, ZNF652, PTGFRN, ZNF700, RFC3, CD1D, CHN2, POLL, BMP2K, ZNF445, ANKRD44, CEP192, HELZ, LHFPL4, MARCHF1, RFX3, NUDT3, DRC10, AGO3, TPCN1, HGF, UROS, HHEX, TGFBR2, RBM5, STAC3, FCGR2B, BCAS3, ATAD5

Column: jciinsight-10-185582-s269.xlsx-Table_S19-Table_S19_The_224_genes_downregulated_only_by_M_haemophilum_treatment_in_healthy_individuals_but_not_in_M_haemophilum-infected_individuals
Genes (217): PAPSS1, PEAK1, GNPTAB, TCEAL9, MAP4, SLCO4A1, LAMTOR5, NR4A3, CFB, AURKAIP1, ETV5, PSMD8, PTGER2, CCDC93, CCL19, VILL, ZNF316, OSGIN1, HEBP1, TUBA1C, SMS, GFPT1, CD22, SLC25A24, SCARF1, RBM47, PPID, HCAR2, CLN8, MT2A, CYCS, RAN, KCP, SELENOW, TRAPPC4, CKB, SLC26A11, PSMB7, CIC, USP12, RAP2C, IER5, CD48, PIM1, MTF1, UAP1L1, MNMIP1, PSMD2, C1QTNF1, IL2RG, PRXL2C, IGFN1, MCM2, PHACTR1, C1orf216, IL4I1, NFKBIB, DBI, DNAJA1, MAML2, ATP6AP1, CREB3, NOL7, DAD1, TNIP3, SLC9D1, MEI1, PRR16, PPP1R15A, MMP9, TNFRSF9, CLCN7, FLNA, DNAAF1, ZC3H12A, HSP90AB1, CSF2, TXLNB, CD40, ACBD3, PHLDA1, CCL13, SLIT3, MS4A6E, PSMC3, STX1B, PLEKHB2, PRXL2B, NAMPT, IL20, ATP1A4, HSPA1B, GOLGA2, TNIP2, LRRC32, ORM2, YKT6, G3BP1, COL13A1, RNF13, GLMP, NFKBIZ, TRAF3, HSPA8, DNAJB9, USF2, RGS16, VAT1, PELO, CLDN23, ACVR1, ADM2, LYN, TANK, CD83, ORMDL2, DYNLL1, ADGRE1, GCKR, CDYL2, ZFAND2A, OLFML2B, PDGFA, RAB1A, RALGDS, CHST2, DNER, MARCO, SNX8, MRPL27, ARL4A, PCMT1, PLXNA1, MT1F, PDCD5, SEC22B, MT1M, OPA3, LAD1, RRAGA, PABPC4, CCT5, ATP6V1F, TVP23B, STARD8, MORF4L2, ZNF622, TRIP10, ADA, PLEKHF2, TLNRD1, SUSD1, FDX1, GTF3C6, PEDS1, TUBB, ATP2B1, TNIP1, PTPN23, SLC39A8, HYDIN, NENF, ADPRH, ABI1, COX17, PRKAG3, STON2, DNAJB4, BASP1, UPB1, GCH1, SPNS1, ABCF1, CYP19A1, APCDD1, SDF2L1, ANXA7, GPRC5A, TPRA1, ARL15, ZFYVE26, JAG1, MOB3C, IRAK1, ASAP2, MAP3K4, TMEM208, ENTHD1, MOB1B, FEZ1, GRINA, PSMD7, PDPN, GJA3, HSP90AA1, CYSTM1, GEM, OLIG2, SLC1A2, WTAP, IL22, MRPL14, WASHC2A, PDXK, LPAR4, FCER2, TNFRSF14, ARF4, TKTL1, SOWAHC, PLIN2, MAP4K4, TUBA1B, NIPAL4, ST18, HEY1, IL17F

Column: jciinsight-10-185582-s269.xlsx-Table_S19-Unnamed_1
Genes (218): ANXA7, PRKAG3, CKB, TKTL1, TNIP2, ARL4A, TANK, CREB3, SLC39A8, FEZ1, ADM2, TLNRD1, IL2RG, WASHC2A, ATP2B1, MCM2, CYP19A1, ZC3H12A, OLIG2, TCEAL9, PLIN2, TRIP10, CCDC93, SMS, IL17F, CCL13, MT2A, TNIP3, SPNS1, STARD8, SUSD1, ZNF316, HSPA1B, SLIT3, RAB1A, HCAR2, MOB3C, PDPN, PEAK1, PRXL2B, AURKAIP1, PTPN23, ZFYVE26, COL13A1, MORF4L2, TUBA1B, IL4I1, C1orf216, GCH1, LPAR4, MNMIP1, SDF2L1, CD83, PRXL2C, GLMP, MRPL27, GRINA, JAG1, CHST2, KCP, CYCS, ZFAND2A, FLNA, DNAJB4, ST18, USF2, DNAJA1, YKT6, TBC1D7, RRAGA, PCMT1, IER5, DBI, ABI1, PAPSS1, DNER, TMEM208, SCARF1, RAN, OSGIN1, USP12, RNF13, SOWAHC, ABCF1, COX17, TRAPPC4, MS4A6E, CLDN23, HEBP1, PDCD5, RALGDS, G3BP1, ASAP2, TUBA1C, ADPRH, FCER2, ATP1A4, PHLDA1, ACVR1, ACBD3, CIC, IRAK1, SLCO4A1, IL22, ARF4, DNAAF1, MT1M, ADGRE1, GTF3C6, STON2, CDYL2, MEI1, DNAJB9, FDX1, PRR16, TUBB, CD48, GPRC5A, ATP6AP1, MMP9, ENTHD1, TRAF3, ARL15, NIPAL4, ADA, TNFRSF9, UAP1L1, RGS16, PPP1R15A, VAT1, PABPC4, LAD1, OLFML2B, CCL19, PPID, SLC26A11, GCKR, HSP90AA1, SEC22B, RBM47, VILL, SLC25A24, ATP6V1F, CCT5, STX1B, ORMDL2, PSMB7, MAP3K4, LAMTOR5, GOLGA2, ORM2, OPA3, ZNF622, PDGFA, IGFN1, MAP4K4, SELENOW, TVP23B, SLC1A2, ETV5, MT1F, LRRC32, TXLNB, PLXNA1, LYN, NENF, IL20, HSPA8, TNIP1, GJA3, TNFRSF14, NOL7, SNX8, NFKBIB, NR4A3, APCDD1, MARCO, C1QTNF1, CLN8, CYSTM1, NAMPT, PSMD2, CD40, GFPT1, PDXK, HYDIN, DYNLL1, GEM, PSMD7, PSMC3, CD22, PLEKHF2, DAD1, HEY1, MOB1B, TPRA1, CLCN7, UPB1, CFB, MAML2, PEDS1, MAP4, BASP1, PSMD8, MTF1, GNPTAB, NFKBIZ, SLC9D1, CSF2, PTGER2, PHACTR1, HSP90AB1, PLEKHB2, RAP2C, PIM1, MRPL14, PELO, WTAP

Column: jciinsight-10-185582-s269.xlsx-Table_S21-Table_S21_The_17_genes_upregulated_only_by_M_haemophilum_treatment_in_M_haemophilum-infected_individuals_but_not_in_healthy_individuals; jciinsight-10-185582-s269.xlsx-Table_S21-Unnamed_1
Genes (16): MYH11, NUF2, MS4A6A, IMPA2, NHSL2, SYTL3, HAL, NFXL1, H3C7, ATG2A, HFE, CD1C, REN, GDPD3, RPH3A, VMO1

Column: jciinsight-10-185582-s269.xlsx-Table_S22-Table_S22_The_71_genes_downregulated_by_M_haemophilum_treatment_in_M_haemophilum-infected_individuals_and_not_healthy_individuals; jciinsight-10-185582-s269.xlsx-Table_S22-Unnamed_1
Genes (71): HTRA4, ASAH1, TRIM36, STOX2, GTF2H1, PSAT1, LGALS3, TIMP3, SERPINB8, ALCAM, EGR2, RSAD2, NRAS, SEC24A, CXCL9, MELTF, AICDA, SETDB2, SDSL, SPHK1, MITF, OAF, MFAP5, ATP6V1A, CLEC12A, PLBD2, EPOP, SDS, FAM3C, PLEKHM3, LARP4, PTGR1, SGK3, ITPR1, SLC39A11, TFEC, DNAAF9, CSF1, FOSL1, CD63, SASH1, FERRY3, SPP1, TTLL4, MZT1, ANXA4, TMT1B, WDFY1, ARHGAP31, CD68, SRPRB, MYOF, WARS1, MS4A4A, GMFB, ULBP1, IARS1, CDKN1A, PPARG, TMEM255A, LPAR1, REXO5, GNL3, PHGDH, SDC2, DAB2, PPM1H, TNS3, TXNRD1, DPYSL3, TBC1D2

Column: jciinsight-10-185582-s270.xlsx-2C-2C; jciinsight-10-185582-s270.xlsx-2D-2D
Genes (109): MCEE, CYP2C18, GOLGA6A, MPO, TP53BP1, ADAMTS20, TTLL8, CPVL, MPHOSPH10, PRSS3, OR8B4, HTT, TXNDC8, C1orf141, OR8D2, HELZ2, DDX59, LTN1, ZNF302, TSPOAP1, STRC, SPATA31E1, SIGLEC6, FMO2, AGXT, IQCF1, CLSTN1, TMED8, ANKRD36C, SPTBN2, FGB, PTPRG, MUC5B, ANAPC1, GFM1, PARP15, SLCO2B1, GGH, SDR42E1, CDH19, SLFN11, GRK5, PRMT2IP, TNFRSF19, APOB, UTRN, GATA2, ALMS1, PKD1L1, GLT6D1, ZNF132, PPL, MUC12, OR5K3, GGN, ARHGEF5, AS3MT, TNS1, POTEF, VWA8, TET2, HFE, XIRP1, SELP, HS1BP3, KRT35, EPSTI1, ERAP1, CENPE, MAP1A, SKIC3, NBEAL2, TPRX1, BAG3, STARD13, SELE, ZNRF4, SLFN13, NGRN, ZNF584, GZMH, FCGBP, MROH7, NPIPB4, SPOCD1, MROH9, EXO5, DSC2, CETN1, MYH14, CCDC27, ITGAX, IGFN1, PLBD2, SLC35G4, SPANXD, EID2, ZNF717, AQP12B, SLAMF8, HERC2, GPR35, GOLGA6L2, ADAMTS2, TPTE2, TFAM, SDC2, OR10Q1, SVEP1

Column: jciinsight-10-185582-s270.xlsx-3G-TF_factor
Genes (24): STAT6, CREB1, POU2F2, NFKB2, ZXDC, SETDB1, FLI1, TEAD1, TFAP2C, ZEB1, NFE2L2, HINFP, TFAP2A, JUND, CEBPD, ATF3, TFEB, GTF2B, SP140, CHD1, STAT3, NR2C2, EGR3, STAT5B

Column: jciinsight-10-185582-s270.xlsx-S1E-TF
Genes (20): MYC, PGR, PPARG, MYB, BCL3, RELA, ZNF207, GATA1, SND1, IRF1, SREBF1, DNMT1, NCOA1, PPARA, NFE2L2, CEBPB, GATA6, FOS, STAT3, NFKB1

Column: jciinsight-10-185582-s270.xlsx-S1H-Gene_name
Genes (22): NFKB1, SOCS3, IL6, LAMB3, TNFSF15, DUSP5, NFKB2, IL1A, PPIF, CXCL2, CXCL3, NCR3LG1, SCN1B, MMP14, CXCL5, CCL20, CSF3, CXCL1, HCAR3, IL1B, IL21, IRAK2
